Paper: PMC7590614 (part 2 of 2)
Source: Rummagene, which extracts columns of genes from supplementary tables. Genes are given as human symbols even where the study used another organism, and not in the table's order.

Column: 13072_2020_368_MOESM3_ESM.xlsx-Intragenic_48hrs-Gene_name
Genes (880): AAK1, AASDHPPT, ABAT, ABCA12, ABCD2, ABHD15, ABHD2, ABHD6, ACBD3, ACER1, ACER2, ACIN1, ACO1, ACSM6, ACSS3, ACTA1, ACVR1, ACVR1C, ADAM32, ADAMTS12, ADAMTS20, ADAMTS9, ADAMTSL3, ADGRB3, ADGRF4, ADGRG4, ADGRL2, ADGRL3, ADIG, ADK, ADORA2B, ADSL, AFG1L, AGBL3, AGBL4, AGTPBP1, AGTR1, AHSG, AIFM1, AK7, AKAP6, AKT3, ALCAM, ALG13, ALPK1, AMY2A, ANGPT1, ANGPTL1, ANGPTL5, ANKFN1, ANKIB1, ANKRD36C, ANKRD60, ANKS1B, ANKS3, ANO2, ANP32E, ANXA4, AP4E1, APBB1, APBB2, APEH, APOA1, ARHGAP15, ARHGAP18, ARHGEF10, ARHGEF26, ARHGEF28, ARHGEF33, ARLN, ARMC2, ARSB, ASCC3, ASPHD2, ASXL2, ASZ1, ATAD1, ATAD2B, ATF1, ATF7IP, ATF7IP2, ATG12, ATG3, ATOH1, ATP8A1, ATP8B4, BAIAP2L1, BASP1, BCAP29, BCL2L13, BCL9, BET1, BICDL1, BLK, BLZF1, BMP5, BMP6, BMPR1B, BMX, BNIP2, BRF1, BTBD10, BTBD9, C1orf146, C1orf185, C1orf21, C2CD5, C5orf63, C6, C7orf33, C8A, C8B, C8orf88, CA8, CABCOCO1, CACNA2D1, CADM2, CALN1, CAMTA1, CAND2, CBR4, CCBE1, CCDC171, CCDC178, CCDC192, CCDC69, CCDC88A, CCER1, CCNT2, CCPG1, CCS, CD163L1, CD302, CD44, CD99L2, CDADC1, CDC40, CDC42SE2, CDCA7L, CDH11, CDH12, CDH17, CDH18, CDH20, CDH26, CDH4, CDK1, CDK14, CDK5RAP1, CDKL5, CEACAM8, CEBPD, CECR2, CENPE, CENPI, CEP120, CEP162, CEP164, CEP44, CEP63, CERT1, CFAP161, CFAP69, CFHR5, CHDH, CHEK1, CHM, CHODL, CIDEC, CISD1, CKMT2, CLDN10, CLDN18, CLNS1A, CLXN, CMYA5, CNBD1, CNKSR3, CNN3, CNST, CNTLN, CNTN5, COA6, COL19A1, COL25A1, COL4A6, CPA6, CPB2, CPN1, CPNE8, CPQ, CREB5, CRYGD, CSMD1, CSMD3, CSNK1E, CSTA, CSTF2T, CTCF, CTNND2, CTTNBP2, CUL9, CUX1, CWF19L2, CXCL13, CXXC4, CYP26B1, DACH2, DAP, DBNDD1, DCAF13, DCC, DCLK3, DCT, DCUN1D5, DDX21, DDX53, DENND1A, DEPDC1B, DESI2, DGKB, DHFR2, DIPK2B, DLG2, DMD, DNAAF9, DNAH12, DNAH14, DNAH7, DNAJB5, DOCK9, DPP10, DPY19L2, DRD1, DSEL, DST, DYNC2H1, DYNLRB2, DYNLT1, DYNLT2B, EBF1, EBF2, ECPAS, EDIL3, EDN2, EEPD1, EFCAB11, EFCAB6, EFNB2, EGFR, EIF1B, EIF4E1B, EIF4G3, ELAVL4, ELOVL4, ENTHD1, EOGT, EPB41, EPG5, EPHA5, EPHA8, EPHB1, EPS15, ERBB4, ERC1, EREG, ERG, ERLIN1, ERMP1, ERVW-1, ETNK1, EXO1, EXOC6B, EXOG, EXPH5, EYA1, F2RL3, FAF1, FAM177A1, FAM76B, FANCL, FAT4, FBXO9, FBXW8, FCHO2, FCRLB, FECH, FERMT2, FERRY3, FEZF2, FGF1, FGF14, FHIP1A, FHOD3, FKBP15, FLT1, FMNL3, FOXN3, FOXP1, FREM2, FRMD6, FSBP, FUT8, GAB3, GABRA1, GALNT14, GALNT17, GBA1, GBE1, GCA, GCNT1, GDNF, GFI1, GIMAP5, GKAP1, GLB1L3, GLRA1, GLRA3, GLYATL1, GNAS, GNE, GNRH2, GOLGA1, GOLGA3, GOLGA4, GPD2, GPR141, GPR22, GPR52, GRAMD1C, GRB2, GRHL2, GRIA2, GRIA3, GRID2, GRM3, GSR, GTF2A1L, GTF3C3, GUCY1B1, H2AC7, HAO2, HAPLN1, HAUS6, HCN4, HDAC2, HDAC9, HELB, HEPH, HHLA1, HIKESHI, HMBOX1, HMCN1, HMGA2, HNF1A, HNF4G, HNRNPDL, HNRNPUL1, HS3ST1, HS3ST5, HSD11B1, HSD17B2, HSD17B4, IFT56, IKZF2, IL1RAPL2, IL20RB, IL31RA, IL40, IL6ST, INKA2, INO80D, INPP1, INVS, IPO5, IQSEC1, IQUB, ISM1, ITGA11, ITGA9, ITGB1BP1, ITGBL1, ITK, JAK2, KAT14, KATNA1, KAZN, KCNIP4, KCNK13, KCNK2, KCNMB2, KCNMB4, KCTD3, KCTD4, KHDC1, KIAA0040, KIAA0319, KIAA0586, KIAA0825, KIAA1191, KIAA1217, KIF16B, KIF5B, KIF5C, KLRC2, KMT2E, KNL1, KRABD5, KREMEN1, LAMA2, LAMP2, LDB2, LEKR1, LGALS4, LGR5, LGR6, LHFPL3, LIMCH1, LIPC, LIPI, LMO7, LMTK2, LNX1, LPAR1, LRBA, LRCH1, LRIG2, LRMDA, LRP1B, LRRC3B, LRRC7, LRRC70, LRRIQ3, LRRN3, LRRTM3, LRRTM4, LRTM1, LRTM2, LUZP2, LVRN, LY86, LYPLA1, LYRM7, MAB21L2, MACF1, MAGEA11, MALRD1, MAMDC2, MAML2, MAP2K5, MAP3K4, MAP4, MAP7, MAPK1, MAPKAP1, MCC, MCCC1, MCTP1, MED12L, MED17, MED28, MELK, MFHAS1, MFSD2B, MGMT, MICU1, MINPP1, MKLN1, MKRN2, MLIP, MMADHC, MMS22L, MOGAT1, MPP4, MRAP, MRPL13, MS4A5, MSC, MSH2, MSMO1, MSRA, MSRB3, MTSS1, MTUS2, MTX3, MUC19, MUSK, MYCBP2, MYO15B, MYRIP, NAA25, NADK2, NANS, NAP1L1, NARS2, NCBP3, NCOA7, NDEL1, NDST4, NDUFC1, NEK3, NEUROD1, NFASC, NFATC1, NFU1, NIPBL, NKAIN2, NLGN1, NMNAT1, NOAZFP, NOL10, NOP56, NOS1, NOVA1, NOX4, NPR3, NR3C1, NR3C2, NRG1, NRK, NSA2, NSMAF, NTM, NTN4, NTNG1, NTPCR, NXPE1, NXPH1, OCA2, OCIAD1, OGDH, OPRM1, OR2K2, OR2W1, OSBPL1A, OSGIN2, OVCH1, OXER1, PABPN1, PACRG, PAG1, PAGE3, PAK5, PALM2AKAP2, PAQR5, PARP14, PARP4, PAX6, PAXBP1, PBX4, PCCA, PCDH11Y, PCDH17, PCLO, PCSK5, PCSK6, PDCD5, PDE4D, PDSS2, PDZD8, PEG10, PELI2, PFDN1, PHACTR2, PHAF1, PHF14, PHF3, PHLDB3, PIEZO2, PIK3CG, PIK3R5, PITPNB, PKHD1, PKHD1L1, PKN2, PLAC1, PLAUR, PLCZ1, PLEKHA1, PLEKHA5, PLG, PMFBP1, PNKP, PNRC1, POLA1, POLQ, POLR2M, POLR3C, POTEF, POU4F1, PPARA, PPARG, PPFIA2, PPFIBP1, PPM1L, PPP1CB, PPP3R1, PPWD1, PRKACB, PRKCA, PRKCI, PRKD1, PRKG1, PRRG3, PRSS8, PSD2, PSMB10, PSME4, PTEN, PTGDS, PTN, PTPN14, PTPRD, PTPRM, PTPRO, PTTG2, PUDP, PUM3, PXDN, PXDNL, PYY, QSOX1, RAB11FIP2, RAB28, RABIF, RAD17, RALYL, RAP1GDS1, RAP2A, RARB, RASGRF2, RBBP7, RBM47, RBMS3, RBPJ, RCN3, RCVRN, RFC3, RFX3, RFX7, RGS3, RICTOR, RILP, RIMS2, RIN2, RIOK1, RMDN2, RNF43, ROBO1, ROBO2, RORA, RPH3A, RPL15, RSF1, RSRC1, RTCB, RTRAF, RTTN, RUNX1T1, RUNX2, SACM1L, SAMD3, SANBR, SATB1, SAXO1, SBF2, SCAF4, SCHIP1, SCML4, SCN1A, SCN9A, SEL1L2, SEMA3A, SEMA3C, SEMA3E, SEMA6D, SENP8, SERPINC1, SGCD, SGCZ, SGK1, SGTB, SH2B2, SH3GL3, SH3KBP1, SHISA2, SHISA9, SHKBP1, SHQ1, SIPA1L3, SKIL, SLC10A6, SLC11A2, SLC12A2, SLC15A4, SLC24A2, SLC25A52, SLC26A5, SLC35D1, SLC35F3, SLC4A10, SLC4A4, SLC5A4, SLC6A3, SLC71A1, SLC9A9, SLCO1A2, SLCO1B3, SLMAP, SMAD2, SMAD6, SMC6, SMG7, SMURF1, SMYD3, SNCAIP, SNRPN, SNTB2, SNTG1, SNX12, SOCS7, SORBS1, SORT1, SP3, SPACA3, SPAG4, SPAG9, SPATA4, SPMIP2, SPOCK3, SPSB1, SPTLC2, SRGAP1, SRSF7, SSB, SSX2IP, ST3GAL4, ST6GALNAC3, STARD4, STAT5B, STEAP1, STON2, STPG2, SUCLA2, SUCLG1, SUGCT, SULT1C2, SUMO4, SUPT3H, SV2B, SV2C, SVIL, SVOP, SVOPL, SWSAP1, SYNE1, SYNE2, SYTL2, SYTL3, TAF3, TAFA1, TAOK1, TARBP1, TAS2R14, TAX1BP1, TBC1D16, TBC1D22A, TBC1D5, TBL1X, TBX5, TCF4, TDO2, TDRD3, TEAD1, TEK, TENM2, TEX14, TEX47, TFCP2L1, TFDP2, TFG, TFPI, THADA, THEMIS, THNSL2, THSD7B, TKTL1, TLL1, TLR2, TMEM117, TMEM132D, TMEM168, TMEM177, TMEM252, TMEM260, TMEM87A, TNIP3, TNKS, TNR, TPO, TRAPPC8, TRAPPC9, TRIM32, TRIM43B, TRIM8, TRIO, TRIP12, TRIP13, TRMT10B, TRPC5OS, TRPM6, TRPM7, TRPS1, TTC29, TTLL4, TXLNB, U2SURP, UBE2E1, UBL3, UGGT2, ULK4, UPRT, USP25, USP28, USP32, USP51, UTP25, VAMP7, VCAN, VGLL2, VIP, VPS8, VWA3B, VWC2L, WASHC3, WASHC4, WDFY2, WDFY3, WDPCP, WDR26, WDR27, WDR3, WIPF2, WIPF3, WNT16, WNT2, WWP2, WWTR1, XK, XXYLT1, XYLT1, YAP1, ZBBX, ZBED2, ZBTB25, ZBTB49, ZCCHC7, ZDHHC20, ZFAND3, ZNF195, ZNF200, ZNF331, ZNF43, ZNF492, ZNF516, ZNF563, ZNF575, ZNF677, ZNF687, ZNF724, ZNF730, ZNF735, ZNF746, ZNF790, ZNF845, ZNF860, ZNF90, ZNF93, ZNG1F, ZSWIM2

Column: 13072_2020_368_MOESM3_ESM.xlsx-Enhancers_1hr-Enh_Gene_Name
Genes (31): ACTG1, ALYREF, ANAPC11, ARHGDIA, ARL16, ASPSCR1, BAHCC1, CCDC137, DCXR, DUS1L, FAAP100, FASN, FSCN2, GCGR, GPS1, HGS, LRRC45, MAFG, MRPL12, MTMR4, NPLOC4, OXLD1, PCYT2, PDE6G, PYCR1, RFNG, SEPTIN4, SGK1, SIRT7, SLC16A3, SLC25A10

Column: 13072_2020_368_MOESM3_ESM.xlsx-Enhancers_48hrs-Enh_Gene_Name
Genes (216): ACE, ACTG1, AGRN, AIF1L, AK1, ALOX12B, ALOX15B, ALOXE3, ALYREF, AMDHD2, ANAPC11, ANGPTL2, ARHGAP30, ARHGDIA, ARL16, ASPSCR1, ATF6, ATP6V0C, AURKB, BAHCC1, BBLN, BICDL2, BORCS6, CARS1, CCDC137, CCNF, CD9, CDK9, CDKN1C, CEMP1, CERCAM, CFAP157, CHD3, CHLSN, CIZ1, CLDN6, CLDN9, CNTROB, COQ4, CORO7, CRAT, CTC1, CYB561, CYB5D1, DCAF7, DCXR, DNAH2, DNM1, DOLK, DOLPP1, DPM2, DUS1L, DYNC2I2, ECI1, EEIG1, EIF1AX, ELOB, ENDOG, ENG, ERRFI1, FAAP100, FAM221B, FASN, FCER1G, FCGR2A, FLOT1, FLYWCH1, FLYWCH2, FPGS, FSCN2, FXR2, GARNL3, GBA2, GCGR, GLE1, GOLGA2, GPS1, GREP1, GUCY2D, HCFC1R1, HES7, HGS, HLA-E, HSPA6, IER3, IER5L, IL32, INTS1, ISG15, KCNAB3, KCTD5, KDM6B, KRABD2, KREMEN2, KYAT1, LCN2, LRRC45, LRRC8A, LRSAM1, MAFG, MAFK, MAP2K1, MAP3K3, MICALL2, MIGA2, MLST8, MMP25, MRPL12, MTMR4, MYH10, NAA38, NAIF1, NAP1L4, NBPF1, NDEL1, NIBAN2, NPLOC4, NTMT1, NUP188, ODF2, OXLD1, PADI2, PADI4, PAQR4, PCYT2, PDE4D, PDE6G, PDPK1, PER1, PFAS, PGP, PHYHD1, PIP5KL1, PKMYT1, PKN3, POMT1, PPP1R10, PPP1R18, PRRC2B, PRSS21, PRSS22, PRSS27, PRSS33, PSMG3, PTGES2, PTPA, PTRH1, PYCR1, RANGRF, RFNG, RNF222, RNPS1, RPL12, RPL26, RREB1, RUSC2, SAT2, SDHB, SDHC, SEPTIN4, SET, SGK1, SH2D3C, SH3GLB2, SIRT7, SLC16A3, SLC25A10, SLC25A25, SLC25A35, SLC27A4, SLC2A8, SMAD6, SPAG8, SPOUT1, SPTAN1, SRRM2, ST6GALNAC4, ST6GALNAC6, STXBP1, SWI5, TACO1, TBC1D13, TBC1D24, TBL1X, TEDC2, TFAP4, THOC6, TMEM107, TMEM184A, TMEM88, TMEM8B, TNFRSF12A, TNFSF12, TOR2A, TP53, TRAPPC1, TRIM39, TRIM39-RPP21, TRIO, TRUB2, TTC16, UBC, URM1, VAMP2, WRAP53, ZDHHC12, ZER1, ZFAND2A, ZG16B, ZNF195, ZNF200, ZNF205, ZNF213, ZNF263, ZNF79, ZSCAN10

Column: 13072_2020_368_MOESM5_ESM.xlsx-1hr-Gene_Name
Caption: focused on differential chromatin accessibility within promoters, enhancers and intragenic regions at each time: **5**  Additional file 5. Time specific regions. The list of time-specific differential chromatin-accessible regions. It should be noted that some genes in these lists are repeated at each time due to multiple peaks occurring at an annotated interval, that enhancers can affect more than one gene, and single genes can be affected by more than one enhancer
Genes (36): ADGRB3, AFAP1L2, AMOT, BCL2L14, BNC2, CD44, CDH18, CEP57L1, CMTM4, CRACDL, DDAH1, GRIK4, GRIP2, HECW2, IFNAR1, LGALS8, LRRC7, MTFMT, NDST4, NIPBL, NNMT, PCCB, PHF2, PIGV, PSG2, RPS13, SIN3A, SLA2, SLC25A26, STAT1, TEX13A, TLX3, WFDC10A, XYLT1, ZNF461, ZNF800

Column: 13072_2020_368_MOESM5_ESM.xlsx-12hrs-Gene_Name
Genes (12): DCAKD, FBXO46, FGL1, ORC2, PEX2, PJA2, PSKH1, SDCCAG8, SETDB1, TMEM267, UBE2V1, ZFAT

Column: 13072_2020_368_MOESM5_ESM.xlsx-24hrs-Gene_Name
Genes (20): ACO1, AP5Z1, ARSA, C16orf46, C2CD4C, CCNF, CDC20, CTSK, FBN2, FLRT2, HAPSTR1, HK1, IQUB, MUC3A, RALY, SLC25A13, SLC25A6, SMARCB1, WAPL, ZPBP

Column: 13072_2020_368_MOESM5_ESM.xlsx-48hrs-Gene_Name
Genes (759): AAK1, AASDHPPT, ABCA12, ABHD2, ABHD6, ACE, ACER2, ACLY, ACO1, ACSS2, ACSS3, ACTA1, ADA2, ADAM32, ADGRG4, ADGRL2, ADGRL3, ADORA2B, ADSL, AFG3L2, AGFG2, AGRN, AGTR1, AIF1L, AK1, AKAP6, ALAD, ALDH6A1, ALG13, ALOX12B, ALOX15B, ALOXE3, AMDHD2, AMY2A, ANGPTL1, ANGPTL2, ANKIB1, ANKRD42, ANKS1B, ANO10, ANO2, ANP32E, ANXA4, AP1AR, APEH, APLP1, ARHGAP30, ARHGEF10, ARID3B, ARLN, ARRDC1, ARRDC4, ATF1, ATF3, ATF6, ATF7IP2, ATG10, ATOSB, ATP6V0C, AURKB, AXIN1, B3GAT3, B4GALT1, BAG1, BAIAP2L1, BARD1, BASP1, BBLN, BCL2L13, BCL9, BICDL2, BLOC1S3, BMAL1, BMPR1B, BMX, BORCS6, BRD3OS, BRPF1, BSDC1, C11orf68, C17orf67, C1GALT1, C1orf146, C1orf185, C1orf21, C21orf58, C6, C7orf33, C9orf78, CA8, CABCOCO1, CALN1, CALU, CAMTA1, CAND2, CARD19, CARS1, CASC3, CBR4, CCBE1, CCDC171, CCN1, CCNF, CCR10, CD9, CD99L2, CDC25C, CDC42SE2, CDH12, CDH17, CDH20, CDH26, CDH4, CDK14, CDK9, CDKN1C, CDV3, CEMP1, CENPA, CENPF, CENPX, CEP162, CEP164, CERCAM, CERT1, CFAP157, CFAP69, CHD3, CHDH, CHEK1, CHLSN, CHM, CIB1, CIDEC, CISD1, CIZ1, CLDN18, CLDN6, CLDN9, CLIC4, CLXN, CNBD1, CNKSR3, CNN3, CNNM2, CNOT3, CNST, CNTLN, CNTROB, COL19A1, COL7A1, COQ4, CORO7, CPA6, CPN1, CPNE8, CPQ, CRAT, CREB3L2, CREB5, CRELD2, CSMD1, CSNK1E, CSTF2T, CTC1, CTNND2, CUX1, CXCL13, CXXC4, CYB561, CYB5D1, CYTH2, DBNDD1, DCAF7, DDX21, DDX5, DDX53, DEPDC1B, DERL2, DESI2, DGKB, DHFR2, DHX8, DLG2, DMD, DNAAF9, DNAH12, DNAH14, DNAH2, DNAH7, DNAJB1, DNAJB5, DNAJC21, DNM1, DNPEP, DOLK, DOLPP1, DOP1B, DPM2, DPP10, DRC10, DRC3, DRD1, DST, DUSP10, DYNC2H1, DYNC2I2, DYNLT2B, EBF1, ECI1, EEIG1, EEPD1, EFCAB11, EGFR, EIF1AX, EIF1B, EIF2AK3, ELL, ELOB, EMC9, ENDOG, ENG, ENTHD1, EPG5, ERBB4, ERC1, EREG, ERLIN1, ERRFI1, EVI5L, EXOC6B, EXOG, EYA1, F2RL3, FAM221B, FANCL, FARP2, FAT4, FBXO11, FBXO24, FCER1G, FCGR2A, FDXR, FERMT2, FERRY3, FGF1, FHIP1B, FKBP15, FLOT1, FLYWCH1, FLYWCH2, FNBP4, FOXO6, FPGS, FXR2, FZD5, GAB3, GALE, GALNT17, GARNL3, GBA1, GBA2, GBE1, GBF1, GCDH, GCSH, GLE1, GLRA1, GLRA3, GNAS, GNE, GOLGA2, GOLGB1, GPD2, GPR108, GPR141, GPR22, GRAMD1C, GREP1, GRHL2, GRID2, GSR, GTF2A1L, GTF3C3, GUCY2D, H2AC7, H2AC8, HAPLN1, HCFC1R1, HCN4, HDAC9, HDGFL2, HES7, HINT2, HLA-E, HMCN1, HMGCS1, HNRNPA3, HNRNPL, HNRNPUL1, HOXC10, HS3ST5, HSD17B2, HSD17B4, HSPA1B, HSPA6, HYCC1, ICE1, IER3, IER5L, IL32, IL40, IL6ST, ILF2, INTS1, INVS, IQSEC1, IQUB, IRS2, ISG15, ISM1, ISOC2, ITGB1BP1, JUP, KAT14, KATNA1, KCNAB3, KCNIP4, KCNK13, KCNK2, KCTD5, KDM4B, KDM6B, KHDC1, KIAA0319, KIAA0586, KIAA0825, KIAA1191, KIAA1217, KIF1B, KIF5B, KIF5C, KLF7, KMT2E, KRABD2, KREMEN2, KYAT1, KYAT3, LAMA2, LCN2, LEPROT, LGALS4, LHFPL3, LIMCH1, LIPI, LLGL2, LMTK2, LNX1, LPAR1, LRP1B, LRRC7, LRRC70, LRRC8A, LRRTM3, LRRTM4, LRSAM1, LRTM2, LUZP2, MAFK, MAGI3, MAML2, MAP2K1, MAP2K3, MAP2K5, MAP3K3, MAPK1, MARF1, MCC, MED12L, MED17, MED28, MFN2, MICALL2, MIGA2, MKLN1, MLST8, MMP25, MPP4, MRPL41, MS4A5, MSC, MTFR1, MTSS1, MUC19, MUSK, MYCBP2, MYH10, NAA25, NAA38, NADK2, NAIF1, NAP1L1, NAP1L4, NBPF1, NCBP3, NDEL1, NEUROD1, NFU1, NGLY1, NIBAN2, NLGN1, NMNAT1, NOAZFP, NOL10, NOL6, NOP56, NOX4, NPHP4, NPR3, NR3C1, NRARP, NRG1, NSA2, NTAQ1, NTMT1, NTN4, NTNG1, NTPCR, NUP188, NUSAP1, OCIAD1, ODF2, OGDH, OGG1, OPRM1, ORMDL2, OSBP, OSBPL2, OSGIN2, PABPN1, PACRG, PADI2, PADI4, PAGE3, PALM2AKAP2, PAQR4, PAX6, PBX4, PC, PCDH11Y, PCF11, PCLAF, PCLO, PCSK5, PDE4D, PDP1, PDPK1, PDSS2, PDZD8, PEG10, PER1, PER3, PFAS, PFDN1, PFKFB2, PGP, PHAF1, PHLDB3, PHTF2, PHYHD1, PIK3CG, PIP5KL1, PITPNB, PITRM1, PKHD1L1, PKMYT1, PKN3, PKNOX1, PLAUR, PLD6, PLG, PMFBP1, PMS2, PNKP, PNPLA8, POLR1E, POMT1, POTEF, POU4F1, PPFIBP1, PPM1B, PPM1L, PPP1R10, PPP1R18, PPP3R1, PRKD1, PRMT1, PRPF40B, PRRC2B, PRSS21, PRSS22, PRSS27, PRSS33, PRSS8, PSMB10, PSME4, PSMG3, PTBP1, PTGDS, PTGES2, PTN, PTPA, PTPRD, PTRH1, PXDNL, PYCR3, PYY, QRICH1, QSOX1, QSOX2, RAB11B, RAB11FIP4, RAB40B, RABIF, RANGRF, RBBP7, RBFOX2, RBM48, RBMS3, RCN3, REEP6, RELL1, RFX3, RHEB, RICTOR, RILP, RIMOC1, RIOK1, RMDN2, RNF213, RNF222, RNPS1, RPH3A, RPL12, RPL26, RPUSD3, RRBP1, RREB1, RSF1, RTL6, RTN4, RTTN, RUMY1, RUNX1T1, RUSC2, SACM1L, SAMD4B, SAT2, SAXO1, SCML4, SCN1A, SDE2, SDHB, SDHC, SEC14L5, SEL1L2, SEMA3A, SEMA3C, SEMA3E, SEMA6D, SENP8, SET, SETD2, SF1, SGTB, SH2B3, SH2D3C, SH3GLB2, SHKBP1, SLAIN2, SLC11A2, SLC25A25, SLC25A28, SLC25A35, SLC26A5, SLC27A4, SLC2A8, SLC4A10, SLC4A7, SLC9A9, SLCO1B3, SLMAP, SMAD2, SMAD6, SMURF1, SNCAIP, SNRPN, SNX12, SOAT1, SORT1, SP1, SP2, SPACA3, SPAG4, SPAG8, SPAG9, SPATA4, SPMIP2, SPOUT1, SPRYD3, SPSB1, SPTAN1, SPTLC2, SREBF2, SRGAP1, SRRM2, SSB, SSX2IP, ST6GALNAC4, ST6GALNAC6, STARD4, STAT2, STAT5B, STEAP1, STIP1, STN1, STX6, STXBP1, SUCLA2, SUGCT, SURF4, SUSD6, SV2B, SVIL, SWI5, SWSAP1, SYNE1, SYNE2, SYTL3, TACO1, TAF3, TARBP1, TARBP2, TARS1, TAX1BP1, TBC1D13, TBC1D24, TBL2, TBX5, TCF25, TEDC2, TEF, TEK, TENM2, TEX14, TEX47, TFAP4, TFDP2, TFPI, TGFBR1, THNSL2, THOC6, THSD7B, TK1, TLE4, TMBIM6, TMEM107, TMEM132D, TMEM141, TMEM179B, TMEM184A, TMEM222, TMEM88, TMEM8B, TNFRSF12A, TNFSF12, TNR, TOMM40, TOP2A, TOR2A, TP53, TPO, TRAPPC1, TRIB1, TRIM39, TRIM39-RPP21, TRIM43B, TRIM8, TRIO, TRIP13, TRPM7, TRUB2, TTC16, TTC23L, TUBB4B, TUT7, TYW1B, UBC, UGGT2, ULK4, URM1, USP25, USP28, UTP25, UVSSA, VAMP2, VIT, VKORC1L1, VMAC, VPS8, VWA3B, VWC2L, WASHC4, WDFY3, WDR3, WNT16, WRAP53, WWTR1, XK, XRCC6, XXYLT1, XYLT1, YIF1A, ZBED2, ZBTB18, ZBTB20, ZBTB49, ZBTB5, ZCCHC17, ZCCHC7, ZDHHC12, ZER1, ZFAND2A, ZFTRAF1, ZG16B, ZHX1, ZMYND19, ZNF143, ZNF195, ZNF200, ZNF205, ZNF213, ZNF263, ZNF331, ZNF563, ZNF575, ZNF584, ZNF7, ZNF724, ZNF730, ZNF768, ZNF79, ZNF790, ZNF860, ZNF90, ZNG1F, ZNRF3, ZSCAN10, ZSWIM4
